Gene lists read by software from the paper's tables and supplementary files (Rummagene). Names were converted to human gene symbols, whatever the organism studied; row order is not kept.

Genes (9): PARN, PDIA3, RPA2, SFPQ, XRCC6, ANXA1, XRCC5, RPA1, HLTF
Column: 41420_2025_2565_MOESM1_ESM.pdf-2-circLIMK-005

Genes (9): FKBP4, RMI1, HMCES, ACLY, PA2G4, MCM5, PNKP, XPC, SSBP1
Column: 41420_2025_2565_MOESM1_ESM.pdf-3-TOP3A

Paper: PMC12218172
